Paper: PMC3334870
Source: Rummagene, which extracts columns of genes from supplementary tables. Genes are given as human symbols even where the study used another organism, and not in the table's order.

Column: v1.xml-Table_1-Genesymbol
Genes (11): ANGPT2, CXCL10, CXCL3, CXCL5, FGF1, FLT1, PGF, SERPINF1, TGFA, TGFB2, TNF
